Paper: PMC9922719
Source: Rummagene, which extracts columns of genes from supplementary tables. Genes are given as human symbols even where the study used another organism, and not in the table's order.

Column: Table_1.xlsx-Sheet1-Table_S1_Pyroptosis-related_genes
Caption: correlated with OS in the univariate Cox regression analysis in the training set ( **Table S1**)  Click here for additional data file
Genes (33): IL18, PYCARD, NOD1, NLRP1, CASP8, AIM2, CASP4, CASP6, GSDME, SCAF11, IL6, PRKACA, CASP1, TIRAP, NLRP6, GSDMC, CASP9, NLRC4, NOD2, CASP5, TNF, PJVK, GPX4, GSDMA, GSDMB, ELANE, PLCG1, NLRP2, NLRP7, IL1B, GSDMD, CASP3, NLRP3
